Gene lists read by software from the paper's tables and supplementary files (Rummagene). Names were converted to human gene symbols, whatever the organism studied; row order is not kept.

Genes (180): AHR, ARID3A, ARID5B, ATF4, BARX2, BCL6, BHLHE40, BHLHE41, CDC5L, CDX1, CDX2, CEBPB, CEBPD, CEBPG, CREB3L1, CREB3L2, DLX3, E2F1, EGR1, EGR2, EGR3, ELF1, ELF3, ELF4, ELK3, ELK4, EMX1, ETS1, ETS2, ETV3, ETV6, FLI1, FOS, FOSL1, FOSL2, FOXA1, FOXA2, FOXC1, FOXF1, FOXH1, FOXJ1, FOXJ2, FOXK1, FOXO3, FOXP1, FOXQ1, GATA2, GATA4, GATA5, GATA6, GLI1, GLI2, GLIS2, GLIS3, GMEB2, GRHL1, HES1, HEY1, HIC1, HIF1A, HNF1A, HNF4G, HOXA3, HOXB2, HOXB3, HOXB4, HOXB5, HOXB6, HOXB7, HOXB8, HSF1, IRF1, IRF2, IRF6, IRF7, IRF8, JDP2, JUN, JUNB, KLF11, KLF13, KLF15, KLF16, KLF3, KLF4, KLF5, KLF7, MAF, MAFF, MAFK, MAX, MECOM, MEF2A, MEF2D, MNT, MSC, MYC, NFATC1, NFATC2, NFATC4, NFE2L1, NFE2L2, NFIA, NFIB, NFIX, NR2C2, NR2E3, NR2F1, NR2F2, NR2F6, NR3C2, NR4A1, NR4A2, NR5A2, ONECUT1, ONECUT2, ONECUT3, OSR1, PATZ1, PITX1, POU2F3, PPARA, PRDM1, PRRX1, PRRX2, RARA, RARG, RELA, RFX1, RFX5, RORA, RREB1, RUNX1, RUNX3, RXRA, SIX3, SMAD3, SMAD5, SNAI1, SOX13, SOX17, SOX18, SOX4, SOX7, SOX9, SP1, SP3, SREBF1, SREBF2, SRF, STAT3, STAT5A, STAT5B, STAT6, TBX1, TBX18, TBX2, TCF3, TCF7, TCF7L2, TEAD1, TEAD3, TEF, TF, TFAP2A, TFCP2L1, TFEB, TGIF1, THRA, TP63, USF2, VDR, XBP1, YY1, ZBTB16, ZBTB7A, ZBTB7C, ZNF217, ZNF219, ZNF524
Column: ADVS-11-2406448-s001.xlsx-Sheet1-Unnamed_1

Paper: PMC11653766
